Paper: PMC6478817
Source: Rummagene, which extracts columns of genes from supplementary tables. Genes are given as human symbols even where the study used another organism, and not in the table's order.

Column: fimmu-10-00838.nxml--Target
Caption: results of the first ten comparisons between chickens and other animals are shown in **Table 6**  BLASTN analysis of the lncRNA- XLOC_098131 sequence with the genomic sequence of multiple speciesPRKG1RELNENSGALG00000046235Msi2NVLZNF536ADAMTS18PREX1
Genes (6): KL FOS CTSK BDKRB1 CDH2 CCN1

Column: fimmu-10-00838.nxml--Overlapping_gene_s
Genes (6): ZNF536 ADAMTS18 RELN PREX1 PRKG1 NVL
